Source: Rummagene, which extracts columns of genes from supplementary tables. Genes are given as human symbols even where the study used another organism, and not in the table's order.

Genes (10): EPAS1, NF1, MEN1, TSC1, VHL, GCGR, CDKN1B, RET, TP53, TSC2
Column: cancers-14-02028.nxml--Causative_Gene_s
Caption: Approximately 20% of NETs occur as a part of a genetic syndrome [13]. In **Table 2**  Selected genetic diseases associated with gastroenteropancreatic neuroendocrine neoplasms (GEP-NENs)hMSH2, hMLH1 (hPMS1, hPMS2, hMSH6)APC (MUTYH)TP53NF1TSC1TSC2VHLMEN1RETCDKN1BEPAS1GCGR

Paper: PMC9030061
